Paper: PMC4828645
Source: Rummagene, which extracts columns of genes from supplementary tables. Genes are given as human symbols even where the study used another organism, and not in the table's order.

Column: srep24225.nxml--Gene
Caption: the expression of osteoclast-associated genes (CTR, CTSK, MMP9 and TRAP), RANKL, OPG, and RUNX2 (**Table 1**)  Primer sequences of CTR, CTSK, MMP9, TRAP, RANKL, OPG, and RUNX2 used in Quantitative real-time polymerase chain reaction (qRT-PCR)GAPDHCTRCTSKMMP9TRAPRUNX2RANKLOPG
Genes (8): CALCR, CTSK, GAPDH, MMP9, RUNX2, TNFRSF11B, TNFSF11, TRAP
